Paper: PMC7387822
Gene lists read by software from the paper's tables and supplementary files (Rummagene). Names were converted to human gene symbols, whatever the organism studied; row order is not kept.

Column: main.nxml--Gene
Caption: Foster City, CA, USA. Predesigned and customized TaqMan® SNP Genotyping Assay assays were used (**Table 1**)  Customized tests for the TaqMan® panel used in the studyFOXP3IL6IL8IL10IFNGMBL2CRPTGFB1TNFA
Genes (9): CRP, CXCL8, FOXP3, IFNG, IL10, IL6, MBL2, TGFB1, TNF
